Paper: PMC5883877
Gene lists read by software from the paper's tables and supplementary files (Rummagene). Names were converted to human gene symbols, whatever the organism studied; row order is not kept.

Column: 12967_2018_1460_MOESM1_ESM.docx-0-Antibody
Caption: Immunohistochemistry studies were performed as described earlier [2**1**]  Additional file 1: Table S1. Primary antibodies for immunohistochemistry and immunohistochemical evaluation
Genes (6): CD163 CD274 CD8A FOXP3 LAG3 PTEN
